Paper: PMC5560413
Source: Rummagene, which extracts columns of genes from supplementary tables. Genes are given as human symbols even where the study used another organism, and not in the table's order.

Column: ijn-12-5069.nxml--Gene_symbol
Caption: the cells after 4 Gy IR, but this increase was negated by RGD/P-AuNP treatment (**Table 1**)  Expression of invasion-related genes in MDA-MB-231 cellsControl0 GyFN1COL6A1COL1A2C9orf126CD44CLDN7CLDN1METICAM1BMP7CADM1COL1A1COL3A1MMP9PCDH1CDH3OCLNVTN
Genes (18): BMP7, CADM1, CD44, CDH3, CLDN1, CLDN7, COL1A1, COL1A2, COL3A1, COL6A1, FN1, ICAM1, MET, MMP9, OCLN, PCDH1, SCAI, VTN
